Paper: PMC5025555 (part 3 of 25)
Source: Rummagene, which extracts columns of genes from supplementary tables. Genes are given as human symbols even where the study used another organism, and not in the table's order.

Column: 12864_2016_3077_MOESM2_ESM.xlsx-Sheet_S5-Unnamed_14
Genes (425): ABT1, ADNP, ADNP2, AFF4, AKNA, ANKRD42, ARHGAP35, ARHGEF2, ARID3B, ARID5A, ARID5B, ARRB2, ATF1, ATF3, ATF6, ATF7IP, BACH1, BACH2, BAZ1B, BAZ2A, BBS2, BBX, BCL11B, BCL3, BCL6, BCLAF1, BCOR, BIRC2, BMAL1, BPTF, BTAF1, BTG2, CAMK1D, CARD11, CARD8, CASK, CASZ1, CCND2, CCND3, CCNH, CD19, CDCA4, CDK7, CDK9, CEBPB, CEBPG, CEP162, CERS3, CERS5, CERS6, CFLAR, CHD4, CITED2, CMIP, CREB1, CREB3, CREBBP, CREM, CRTC2, CRY1, CSRNP1, CTCF, CTDP1, CYLD, DAP, DAXX, DBP, DDX3X, DIDO1, DLX1, DR1, DYRK2, E2F5, EEF1A1, EGR1, ELF2, ELK3, ELK4, ENO1, EP300, EPAS1, ESRRA, ETS1, ETV3, ETV6, EZH2, FLNA, FOS, FOSB, FOSL2, FOXD1, FOXJ2, FOXK2, FOXN2, FOXN3, FOXO3, FOXP1, FOXP4, GABPA, GABPB1, GATA3, GATAD2A, GFI1, GLIS2, GPBP1, GPBP1L1, GSK3B, GTF2A1, GTF2B, GTF2H1, GTF2H5, GTF2I, GTF3C6, HAX1, HBP1, HCFC1, HDAC5, HDAC7, HES1, HES4, HEY1, HIC1, HIF1A, HIPK1, HIVEP1, HIVEP2, HIVEP3, HLF, HMGA1, HMGB1, HMOX1, HNRNPD, HNRNPK, HOXA11, HOXA6, HOXB2, HOXB7, HTT, ICAM1, ID1, ID2, ID3, IFI16, IKBKB, IKZF1, IKZF3, IL10, IL5, IRAK2, IRF1, IRF2, IRF4, IRF7, IVNS1ABP, JUN, JUNB, JUND, KAT2B, KAT5, KAT6A, KAT6B, KDM3A, KLF10, KLF11, KLF12, KLF13, KLF16, KLF2, KLF3, KLF6, KLF7, KLF9, KRAS, LCOR, LDB1, LEF1, LITAF, LMO4, LMX1A, LZTS1, MAFA, MAFG, MAFK, MALT1, MAMSTR, MAP3K10, MAP3K7, MAPK9, MAX, MAZ, MDFIC, MEF2D, METTL21A, MGA, MLLT10, MNT, MORF4L2, MRPL36, MSRB2, MTDH, MTPN, MXI1, MYB, MYC, MYNN, MYT1L, MZF1, NAB1, NCOA6, NFATC1, NFATC2, NFATC3, NFE2L3, NFIA, NFIC, NFIL3, NFKB1, NFKB2, NFKBIA, NFKBID, NFKBIZ, NFYA, NLRC5, NOCT, NPAT, NR1H2, NR2C1, NR2F1, NR3C1, NR3C2, NR4A2, NR4A3, NR5A2, NR6A1, ORAI1, OSR1, OTULIN, PA2G4, PBX3, PBX4, PCNA, PELI1, PER1, PER2, PHF1, PHF20, PIDD1, PIM1, PKNOX1, PLAG1, PLK3, PML, POLR2D, POU2F2, POU3F4, PPARGC1B, PRDM1, PRDM2, PRKCE, PRKCQ, PRKD2, PRMT2, PTCH1, PTEN, PTTG1, PTTG1IP, PURA, RARA, RASSF1, RB1, RBCK1, RBL2, RBPJ, RCOR1, REL, RERE, RFX1, RFX3, RGCC, RIOX2, RIPK1, RNF19A, RNF4, RPS27A, RPS6KA5, RPTOR, RREB1, RUNX3, RXRA, SATB1, SCARF1, SCML1, SDCBP, SETD6, SF1, SGK1, SHOX2, SIK1, SIN3A, SIRT1, SIRT2, SIRT6, SIX5, SKI, SKOR1, SMAD3, SMAD7, SNAPC1, SOX12, SP1, SP100, SP110, SP3, SP4, SPEN, SPOP, SRCAP, SREBF1, SREBF2, SRI, STAT1, STAT3, STK4, SUB1, SUPT3H, TAB2, TACC1, TAF6L, TBK1, TCERG1, TCF12, TCF20, TCF25, TCF7, TCF7L2, TEAD1, TEF, TERF2IP, TGFB1, TGIF1, TGIF2, TLE1, TLR9, TMF1, TNFAIP3, TNFRSF10A, TRAF1, TRAF2, TRAF3, TRERF1, TRIB2, TRIM14, TRIM22, TRIM25, TRIM26, TRIM27, TRIM31, TRIM8, TSC22D2, TSC22D3, TSHZ1, TSHZ2, TUT4, TXK, UBB, UBC, UBE2I, UBE2N, UBE2V1, UBR5, UBTF, UFL1, USF1, VAV1, XBP1, XPO1, YBX1, YEATS4, YWHAZ, YY1, ZBTB1, ZBTB20, ZBTB35, ZBTB38, ZC3H12A, ZFAT, ZFP36L1, ZFP36L2, ZFPM1, ZHX2, ZIC2, ZKSCAN2, ZKSCAN5, ZMYM2, ZMYND8, ZNF146, ZNF213, ZNF217, ZNF250, ZNF267, ZNF274, ZNF280D, ZNF292, ZNF302, ZNF311, ZNF345, ZNF367, ZNF384, ZNF429, ZNF461, ZNF573, ZNF576, ZNF622, ZNF639, ZNF665, ZNF668, ZNF750, ZNF780B, ZNF789, ZNF814, ZSCAN10, ZSCAN18, ZSCAN2, ZSCAN30, ZXDC

Column: 12864_2016_3077_MOESM2_ESM.xlsx-Sheet_S5-Unnamed_15
Genes (414): ABRA, ABT1, ADNP, ADNP2, AFF4, AHR, ARHGAP35, ARHGEF2, ARID5A, ARID5B, ARRB2, ATF2, ATF6B, ATF7IP, BACH2, BAZ2A, BBX, BCL10, BCL11B, BCL6, BCLAF1, BCOR, BHLHE41, BIRC2, BPTF, BRF1, BTF3, BTF3L4, BTG2, CAMK1D, CARD11, CASZ1, CAT, CBFA2T2, CCND2, CCND3, CDCA7L, CDK7, CEBPG, CERS2, CFLAR, CHD4, CITED2, CLOCK, CMIP, CNOT7, COMMD1, CREB1, CREB3L4, CREBBP, CREBL2, CREM, CRY1, CRY2, CSNK2B, CSRNP1, CTDP1, CUX1, CUX2, CYLD, DAP, DAXX, DBP, DDX3X, DEDD2, DIDO1, DLX1, DLX2, DMAP1, DR1, DROSHA, DVL2, E2F3, E2F5, EDEM2, EEF1A1, EGR1, EGR3, EGR4, ELF2, ELK3, ELK4, ENO1, EOMES, EPAS1, ESR2, ETS1, ETV3, ETV6, EVX2, FOS, FOSB, FOSL2, FOXB1, FOXC1, FOXD1, FOXD3, FOXE1, FOXJ1, FOXJ2, FOXK2, FOXN2, FOXN3, FOXO3, FOXP1, GABPA, GABPB1, GATA2, GATA3, GATAD2B, GLIS2, GPBP1, GSK3B, GSX2, GTF2A1, GTF2B, GTF2I, GTF3A, HAX1, HCFC1, HDAC2, HDAC5, HDAC7, HES1, HEY1, HEY2, HIC1, HIPK1, HIVEP1, HIVEP2, HIVEP3, HLF, HMGB1, HNRNPD, HNRNPK, HOXA7, HOXB2, HRAS, ID1, ID2, ID3, IFI16, IKBKB, IKZF1, IKZF3, IL5, IRF2, IRF7, ISL2, IVNS1ABP, JMY, JUN, JUNB, JUND, KAT2B, KAT5, KAT6A, KAT6B, KLF10, KLF12, KLF13, KLF16, KLF2, KLF3, KLF6, KLF7, KLF9, KRAS, LCOR, LDB1, LEF1, LHX1, LMO4, LZTR1, MAFF, MAFG, MAMSTR, MAP2K5, MAP3K10, MAPK9, MAX, MAZ, MBTPS1, MDFIC, MECOM, MED14, METTL21A, MGA, MNT, MRTFA, MSL3, MSRB2, MTDH, MTF2, MTPN, MXI1, MYB, MYC, MYNN, NAA15, NAB1, NCOA6, NEUROG2, NFAT5, NFATC3, NFE2L3, NFIA, NFIC, NFIL3, NFKB1, NFKB2, NFKBIA, NFKBIB, NFKBID, NFKBIE, NFKBIZ, NFYA, NKX2-4, NOC2L, NOCT, NOTCH1, NR1D1, NR1H2, NR3C1, NR3C2, NR4A1, NR4A2, NR4A3, NR6A1, NTRK1, ORAI1, OSR1, OTULIN, PARD6A, PATZ1, PAX8, PBX3, PELI1, PER1, PHB1, PHC2, PHF1, PHF20, PIM1, PLAG1, PMF1, POGZ, POLR2I, POU3F2, POU4F1, PPARA, PPP1R13L, PRDM1, PRDM2, PRKCB, PRKCD, PRKCE, PRKCQ, PRKD2, PRMT2, PRNP, PROX1, PTCH1, PTEN, PTTG1IP, PURA, RAF1, RARA, RB1, RBPJ, RCOR1, REL, RERE, REST, RFX1, RFX3, RFXAP, RGCC, RIPK1, RIPK4, RNF10, RNF19A, RNF4, RPS27A, RPS6KA5, RPTOR, RREB1, RUNX3, SCML1, SDCBP, SHOX2, SIGIRR, SIK1, SIN3A, SIRT1, SIX5, SKI, SKOR1, SLC2A4RG, SMARCB1, SNAI1, SNAI3, SNAPC2, SOX12, SOX4, SP1, SP110, SP3, SP4, SPEN, SRCAP, SREBF1, SRF, STAT1, STAT3, STAT5A, STAT5B, STK4, SUB1, SUPT3H, SUPT4H1, TAF12, TAF6L, TAF9B, TBL1X, TCF20, TCF24, TCF25, TCF7, TCF7L2, TEAD1, TEF, TFAP4, TFEB, TGFB1, TGIF1, TLE4, TNFAIP3, TNFRSF10A, TNFRSF11A, TP53, TP73, TRAF1, TRAF2, TRAF5, TRERF1, TRIB1, TRIB2, TRIM13, TRIM27, TRIM28, TRIM31, TRIM32, TRIM62, TRIM8, TRPS1, TSC22D2, TSC22D3, TSHZ2, TUT4, TXK, UBB, UBC, UBE2N, UBR5, UFL1, UNCX, VAV1, WNT1, WWP2, XPO1, YBX1, YEATS4, YWHAZ, YY1, ZBTB1, ZC3H12A, ZFAT, ZFP36L1, ZFP36L2, ZFP90, ZFPM1, ZGPAT, ZHX1, ZHX2, ZIC2, ZIC5, ZMYM2, ZMYND8, ZNF202, ZNF205, ZNF217, ZNF263, ZNF267, ZNF274, ZNF287, ZNF292, ZNF311, ZNF33A, ZNF367, ZNF384, ZNF438, ZNF467, ZNF514, ZNF621, ZNF622, ZNF639, ZNF641, ZNF665, ZNF7, ZNF789, ZNF836, ZSCAN16, ZSCAN22

Column: 12864_2016_3077_MOESM2_ESM.xlsx-Sheet_S5-Unnamed_16
Genes (578): AATF, ADAM8, ADD1, ADNP, ADNP2, AEBP1, AFF4, AGT, AHRR, AKT1, ALX4, AMH, ANHX, APBB2, APEX1, ARHGEF2, ARID3A, ARX, ASCL2, ASPSCR1, ATF3, ATF4, BACH2, BARHL1, BARHL2, BARX1, BATF, BAZ1B, BAZ2A, BCL11B, BCL3, BCL6, BCOR, BHLHE40, BHLHE41, BMP7, BPTF, BRD3, BRD7, BRF1, BRF2, BTAF1, BUD31, CACTIN, CAMK1D, CAMK2A, CARD11, CARD14, CASZ1, CBFA2T3, CCND1, CCND2, CCND3, CDCA7L, CDK5, CDK9, CDX2, CEBPB, CEBPE, CEBPG, CERS2, CERS4, CFAP20, CHD4, CITED4, CMIP, COMMD6, CREB5, CREBBP, CSNK2A1, CTBP1, CTDP1, CUX1, CUX2, CYTL1, DAB2IP, DACT2, DBP, DBX1, DDX3X, DEAF1, DGKQ, DLX1, DLX2, DLX4, DLX5, DLX6, DMBX1, DMRT2, DMRT3, DMRTA2, DPF1, DPRX, DRGX, DUSP26, DYRK2, E2F3, E2F5, EBF3, EBF4, EEF1A1, EGR1, EGR3, EGR4, ELK3, ELK4, EMX1, EMX2, EN1, EN2, ENO1, EOMES, EP300, EPAS1, ESRRA, ESRRB, ETS2, ETV2, ETV4, EVX1, EVX2, FLNA, FOS, FOSB, FOSL2, FOXA2, FOXB1, FOXB2, FOXC1, FOXC2, FOXD1, FOXD3, FOXD4, FOXF1, FOXF2, FOXJ1, FOXJ2, FOXJ3, FOXK1, FOXK2, FOXL2, FOXN1, FOXN4, FOXO1, FOXO3, FOXO6, FOXP2, FOXP4, FOXQ1, GABPB1, GAS7, GATA2, GATA3, GATA4, GATA5, GATA6, GBX1, GFI1, GFI1B, GLI1, GLI2, GLI3, GLI4, GLIS2, GLIS3, GRHL1, GSC, GTF2A1, GTF2H5, GTF2IRD1, GTF3A, HAND1, HAND2, HDAC1, HDAC4, HDAC7, HES1, HES2, HES3, HES4, HES7, HEYL, HIC1, HIF3A, HIVEP1, HIVEP2, HIVEP3, HLF, HLX, HMG20A, HMGA1, HMOX1, HMX1, HMX2, HNF1A, HNF1B, HNF4A, HOXA1, HOXA11, HOXA2, HOXA6, HOXB1, HOXB4, HOXB5, HOXB7, HOXC12, HOXC4, HOXC9, HOXD1, HOXD4, HR, HRAS, HTT, ID2, ID3, IGHMBP2, IKBKB, INSM1, IRF1, IRF2, IRF4, IRF5, IRF7, IRF8, IRX1, IRX3, IRX4, IRX5, ISL1, ISL2, IWS1, JAZF1, JUNB, JUND, KAT2A, KAT6A, KAT6B, KAT7, KCTD1, KCTD15, KDM5B, KIF7, KLF10, KLF11, KLF13, KLF15, KLF16, KLF2, KLF4, KLF6, KLF9, L3MBTL4, LBX1, LCOR, LDB1, LHX1, LHX2, LHX3, LHX4, LHX5, LHX6, LIF, LMO4, LMX1B, LTF, LZTS1, MACROH2A1, MAFA, MAFG, MAFK, MAPK11, MAPK8, MAX, MBD1, MED13, MEF2A, MEF2D, MEIS1, MEIS2, MEIS3, MEOX1, MET, MMP14, MNT, MNX1, MRPL36, MSX1, MSX2, MTA1, MXI1, MYBBP1A, MYC, MYCN, MYOD1, MYT1, MYT1L, NAB2, NACC2, NEUROG2, NFATC1, NFATC2, NFATC4, NFE2L1, NFE2L3, NFIA, NFIB, NFIC, NFIL3, NFIX, NFKBIA, NFKBID, NHLH2, NKX1-1, NKX2-1, NKX2-2, NKX2-3, NKX2-4, NKX3-2, NKX6-2, NKX6-3, NOCT, NOD2, NPAS1, NPAS2, NPAS4, NR1D1, NR1H2, NR2E1, NR2F2, NR2F6, NR4A2, NR4A3, NR5A1, NR5A2, NR6A1, NRF1, NTHL1, NTRK1, OCA2, OLIG1, OLIG2, ONECUT1, ONECUT2, ONECUT3, ORAI1, OSR1, OTP, OTX1, OTX2, OVOL1, OVOL2, PATZ1, PAX2, PAX3, PAX5, PAX7, PCBD1, PEG3, PHC2, PHOX2A, PHTF2, PIAS1, PKNOX1, PKNOX2, PMF1, POLR1G, POLR2H, POU2F2, POU2F3, POU3F1, POU3F2, POU3F3, POU4F1, POU4F2, POU4F3, PPARA, PPARD, PPARGC1B, PRCC, PRDM1, PRDM14, PRKAA1, PRKCB, PRKCD, PRKCE, PRKCZ, PRKD2, PROX1, PRRX1, PRRX2, PTCH1, PTGIS, PTHLH, PTTG1IP, PURB, PYDC1, RARG, RAX2, RBCK1, RBL2, RCOR1, RCOR2, RELT, RFX1, RIPK1, RIPK4, RNF10, RPS6KA1, RPS6KA4, RREB1, RUNX3, RXRA, SALL1, SALL3, SALL4, SATB2, SCARF1, SCGB3A1, SCMH1, SCRT1, SFRP5, SHH, SIAH1, SIGIRR, SIK1, SIM2, SIN3A, SIRT6, SIX1, SIX2, SIX3, SIX4, SIX5, SKI, SKOR1, SLC2A4RG, SMAD6, SMAD7, SMARCA4, SMO, SNAI1, SNAI2, SOHLH1, SOX1, SOX10, SOX11, SOX12, SOX13, SOX15, SOX17, SOX4, SOX8, SOX9, SP3, SP6, SP8, SPEN, SPIB, SRCAP, SREBF1, SRF, SUPT4H1, TACC1, TAF4, TAX1BP1, TBL1X, TBX1, TBX2, TBX20, TBX3, TBX4, TBX5, TBX6, TBXT, TCF15, TCF20, TCF25, TCF3, TCF7, TCF7L2, TCFL5, TEAD2, TEAD3, TEAD4, TEF, TFAP2A, TFAP2E, TFAP4, TFCP2L1, TFDP1, TFEB, TGFB1, THRB, TICAM1, TLE1, TLX1, TLX2, TLX3, TNFAIP3, TNFRSF11A, TNIP2, TONSL, TRAF2, TRAF3, TRAF5, TRERF1, TRIB1, TRIB2, TRIM25, TRIM27, TRIM62, TRIM8, TSC22D2, TSC22D3, TSHZ1, TSHZ3, TWIST1, TWIST2, UBE2I, UBE2V1, UBR5, UBTF, UNCX, URI1, USF2, USP7, VAX1, VDR, VEGFA, VEZF1, VSX1, VSX2, WFS1, WNT10B, WNT3A, WNT5A, WT1, WWP2, WWTR1, YAF2, YAP1, YWHAZ, YY1, ZBTB16, ZBTB17, ZBTB20, ZC3H12A, ZEB2, ZFHX3, ZFP36L1, ZFP36L2, ZFP42, ZFPM1, ZHX2, ZIC2, ZIC5, ZKSCAN5, ZMYM2, ZNF117, ZNF135, ZNF217, ZNF263, ZNF274, ZNF30, ZNF354C, ZNF367, ZNF423, ZNF518B, ZNF605, ZNF629, ZNF665, ZNF696, ZNF750, ZNF770, ZNF782, ZNF835, ZSCAN20, ZXDC

Column: 12864_2016_3077_MOESM2_ESM.xlsx-Sheet_S5-Unnamed_17
Genes (559): ABT1, ADAM8, ADNP, ADNP2, AEBP1, AIP, AKT1, ALX3, AMH, ANKRD42, APEX1, ARHGAP35, ARHGEF2, ARID3A, ARID3B, ARID5A, ARID5B, ARRB1, ASCL2, ASH1L, ATF1, ATF3, ATF4, ATF6, ATOH7, ATOH8, BARHL1, BARX1, BATF3, BAZ2A, BCL2L1, BCL3, BCL6, BCLAF1, BCOR, BHLHE40, BMPR1A, BPTF, BRD3, BRD8, BRF1, BTAF1, BTG2, CAMK1D, CARD11, CASZ1, CBFA2T3, CBL, CCND1, CCND2, CCND3, CD19, CD40, CDCA4, CDCA7L, CDK5, CDK9, CDYL, CEBPB, CEBPG, CEP162, CERS2, CERS4, CERS5, CFLAR, CHD4, CIITA, CITED2, CITED4, CMIP, CNOT7, COMMD6, CREB3L4, CREB5, CREBBP, CREBRF, CREM, CRTC1, CSRNP1, CTBP1, CTCF, CTDP1, CTNNB1, CUX1, CYLD, DAB2IP, DBP, DDX3X, DEAF1, DHX9, DIDO1, DLX4, DMRT2, DMTF1, DRAP1, DUSP26, DYNC2I1, DYRK2, E2F1, E2F2, E2F3, E2F5, E2F7, EBF1, EBF4, EEF1A1, EGR1, EGR3, ELF2, ELF4, ELK3, ELK4, ELOA, ELOB, ENO1, EP300, EPAS1, ESR2, ETHE1, ETS1, ETS2, ETV3, ETV3L, ETV4, ETV6, EVX1, EZH2, FER, FLNA, FOS, FOSB, FOSL1, FOSL2, FOXC1, FOXE1, FOXJ1, FOXJ2, FOXJ3, FOXK1, FOXK2, FOXL1, FOXL2, FOXN3, FOXO1, FOXO3, FOXO4, FOXO6, FOXP1, FOXP3, FOXP4, FOXQ1, GABPB1, GAS7, GATA3, GATAD2A, GATAD2B, GCM1, GFI1, GFI1B, GLI1, GLI4, GLIS2, GPBP1, GPBP1L1, GRHL1, GSK3B, GTF2A1, GTF2H1, GTF2H5, GTF2I, GTF2IRD1, GTF3A, HAX1, HCFC1, HCK, HCLS1, HDAC7, HES1, HES3, HES4, HEY1, HIC1, HIVEP1, HIVEP2, HMBOX1, HMG20A, HMGA1, HMGB1, HMOX1, HOXA1, HOXA11, HOXB2, HOXB4, HOXB7, HOXC4, HRAS, HTT, ICAM1, ID2, ID3, IFI16, IKBKB, IRAK2, IRF1, IRF2, IRF4, IRF5, IRF7, IRF8, IRF9, IRX4, ISL2, IVNS1ABP, IWS1, JAZF1, JDP2, JMY, JUN, JUNB, JUND, JUP, KAT2B, KAT5, KAT6A, KAT6B, KDM5B, KLF10, KLF11, KLF12, KLF13, KLF14, KLF15, KLF16, KLF2, KLF4, KLF6, KLF9, KRAS, L3MBTL1, LCOR, LDB1, LEF1, LHX1, LHX2, LHX4, LHX6, LITAF, LMO4, LMX1B, LRP8, LZTS1, MAD2L2, MAF, MAFA, MAFF, MAFK, MAMSTR, MAP3K7, MAPK11, MAPK8, MAPK9, MAZ, MDM2, MED13, MED24, MEF2D, METTL21A, MGA, MNT, MORF4L1, MORF4L2, MRPL36, MSL3, MTA1, MTA3, MTDH, MXI1, MYB, MYC, MYCN, MZF1, NAB1, NCOA6, NEUROG2, NF1, NFAM1, NFAT5, NFATC1, NFATC2, NFATC3, NFATC4, NFE2, NFE2L3, NFIC, NFIL3, NFIX, NFKB1, NFKB2, NFKBIA, NFKBID, NFKBIE, NFX1, NFYA, NFYC, NKX2-2, NKX6-3, NLK, NOCT, NOD2, NOTCH1, NPM1, NR1D1, NR1D2, NR1H2, NR2C1, NR2E1, NR3C1, NR3C2, NR4A2, NR4A3, NR6A1, NRF1, ONECUT1, ONECUT3, ORAI1, OSR1, OTX1, OVOL1, OVOL2, PARP1, PATZ1, PAX3, PAX5, PAX6, PBX3, PDLIM1, PER1, PHC2, PHF1, PHF5A, PHTF2, PIAS1, PIAS4, PIM1, PKNOX1, PLA2G10, PLAGL1, PLPP3, PMF1, POGZ, POLR1G, POLR2B, POU2F2, POU3F1, POU6F1, PPARA, PPARD, PPARGC1B, PRDM1, PRDM14, PRDM2, PRKCB, PRKCD, PRKCE, PRKCZ, PRKD2, PRNP, PTCH1, PUS1, RARA, RARG, RASSF1, RAX, RB1, RBCK1, RBFOX2, RBL1, RBL2, RBPJ, RCAN1, RCHY1, RCOR1, RCOR2, REL, RELA, RELB, RELT, RERE, REST, RFX1, RFX3, RGCC, RNF10, RNF4, RPS6KA1, RPS6KA4, RPS6KA5, RPTOR, RREB1, RUNX3, RXRA, SCARF1, SCMH1, SCRT2, SETD6, SIAH1, SIK1, SIN3A, SIX3, SIX5, SKI, SKOR1, SLC2A4RG, SMAD2, SMAD3, SMAD6, SMAD7, SMARCA5, SMARCB1, SMO, SNAI3, SNAPC2, SND1, SOST, SOX12, SOX8, SP100, SP110, SP3, SPEN, SPIB, SPOP, SRCAP, SREBF1, SREBF2, SRF, STAT3, STAT5A, STAT5B, STK4, SUB1, SUFU, TAB2, TACC1, TADA2A, TAF1B, TAF4, TAF5L, TAF6L, TBK1, TBL1X, TBPL1, TBR1, TBX1, TBXT, TCF20, TCF25, TCF3, TCF4, TCF7, TCF7L1, TCF7L2, TEF, TFAP2E, TFAP4, TFDP1, TFEB, TGFB1, TGFBR3, TGIF1, TLE1, TLE4, TLR9, TNFAIP3, TNFRSF10A, TONSL, TP53, TRAF1, TRAF2, TRAF3, TRERF1, TRIB1, TRIM22, TRIM25, TRIM32, TRIM38, TRIM62, TRIM8, TRPS1, TSC22D4, TSHZ1, TSHZ2, TSHZ3, TWIST2, UBC, UBE2I, UBTF, USF1, USF2, USP7, VAV1, VAX1, VEGFA, VEZF1, WNT10B, WNT3A, WNT5A, WWP2, XBP1, XPO1, YAF2, YBX1, YEATS4, YWHAZ, YY1, ZBTB20, ZBTB35, ZBTB48, ZC3H12A, ZFAT, ZFHX3, ZFP28, ZFP36L1, ZFP36L2, ZFP90, ZFPM1, ZGPAT, ZHX2, ZKSCAN5, ZMYM2, ZMYND8, ZNF148, ZNF165, ZNF217, ZNF263, ZNF274, ZNF280B, ZNF280D, ZNF292, ZNF302, ZNF345, ZNF354A, ZNF367, ZNF383, ZNF384, ZNF398, ZNF446, ZNF467, ZNF496, ZNF518B, ZNF605, ZNF668, ZNF7, ZNF750, ZNF780B, ZNF782, ZSCAN18, ZSCAN2, ZSCAN4

Column: 12864_2016_3077_MOESM2_ESM.xlsx-Sheet_S5-Unnamed_18
Genes (554): AATF, ABT1, ADAM8, ADNP, ADNP2, AEBP1, AFF4, AHR, AHRR, AKNA, AKT1, ALX1, ALX3, APEX1, ARHGAP35, ARHGEF2, ARID3A, ARID3B, ARID5A, ARRB1, ARRB2, ASH1L, ASPSCR1, ATF1, ATF2, ATF3, ATF6, ATF7IP, ATG7, ATOH8, BACH1, BATF3, BAZ2A, BCL3, BCLAF1, BCOR, BHLHE40, BMAL1, BRD3, BTAF1, BTG2, BTK, CAMK1D, CARD8, CASZ1, CAVIN1, CBFA2T2, CBFA2T3, CCND1, CCND2, CCND3, CD19, CD34, CD40, CDCA7, CDK5, CDK9, CDX1, CDYL, CEBPB, CEBPD, CEP162, CERS2, CERS4, CERS6, CFLAR, CHD4, CIITA, CITED2, CMIP, CNBP, CNOT7, COMMD7, CREB1, CREB3, CREB3L1, CREB3L2, CREB3L4, CREBBP, CREBRF, CSRNP1, CTBP1, CTDP1, CTNNB1, CTNND1, CUX1, CYLD, CYTL1, DAB2IP, DACH1, DAP, DBP, DDIT3, DDX3X, DGKQ, DHX9, DIDO1, DLX1, DLX2, DMBX1, DMRTA2, DPF1, DRAP1, DYNC2I1, E2F2, E2F3, E2F5, E4F1, EEF1A1, EGR1, EGR3, EHF, ELF2, ELF3, ELF4, ELK4, ELOC, ENDOG, ENO1, ERG, ESR2, ESRRA, ETHE1, ETS1, ETS2, ETV1, ETV2, ETV3, ETV5, ETV6, EYA3, FER, FIZ1, FLNA, FOS, FOSB, FOSL2, FOXA3, FOXJ2, FOXK2, FOXL1, FOXO1, FOXO3, FOXP1, FOXP4, FUBP1, FZD4, GABPB1, GATA1, GATA2, GATA5, GATAD2A, GCM2, GFI1B, GLI1, GLI4, GSK3B, GTF2A1, GTF2B, GTF2H1, GTF2H5, GTF2I, GTF2IRD1, HCK, HDAC5, HDAC7, HES1, HES4, HES5, HIC1, HIF1A, HIF3A, HIPK2, HIVEP1, HIVEP2, HIVEP3, HLX, HMGA1, HMGB1, HMGB2, HMOX1, HMX3, HNRNPD, HNRNPK, HOXA11, HOXB1, HOXB2, HOXB4, HOXB7, HRAS, HTT, ICAM1, ID1, ID2, ID3, IKBKB, IKBKG, IKZF1, IKZF4, IL16, IL1B, IL6, IRAG1, IRAK1, IRAK3, IRF1, IRF2, IRF7, IRX1, IRX5, ISL2, IVNS1ABP, IWS1, JDP2, JMY, JUN, JUNB, JUND, JUP, KAT2A, KAT2B, KAT5, KAT6A, KAT6B, KAT8, KCTD15, KDM3A, KDM5B, KIT, KLF1, KLF10, KLF11, KLF13, KLF15, KLF16, KLF6, KLF9, LBX2, LCOR, LDB1, LIF, LMO4, LMX1B, LRP8, MACROH2A1, MAF, MAFA, MAFF, MAFG, MAFK, MAPK11, MAPK3, MAPK7, MAPK8, MAPKAPK3, MAVS, MAZ, MDFI, MECP2, MED13, MED24, MEF2C, MEF2D, MEIS1, MEIS2, METTL21A, MID1, MIS18BP1, MLX, MNT, MRPL36, MSX2, MTA1, MTDH, MTF2, MXI1, MYB, MYBBP1A, MYC, MYCN, MYNN, MYT1L, NAB2, NACA, NACC2, NCOA6, NFAM1, NFAT5, NFATC1, NFATC3, NFATC4, NFE2L1, NFIA, NFIC, NFIX, NFKB1, NFKB2, NFKBID, NFKBIE, NFKBIZ, NFYA, NFYC, NKX3-2, NLK, NOCT, NOTCH1, NPAT, NPM1, NR2C2, NR2F1, NR2F2, NR2F6, NR3C1, NR3C2, NR4A1, NR4A2, NR4A3, NR5A1, NR6A1, ORAI1, ORC6, OSR1, PA2G4, PARD6A, PARP1, PARP10, PATZ1, PAX2, PBX1, PDGFC, PER1, PER2, PHC2, PHF20, PHTF1, PIAS1, PIAS4, PIDD1, PIM1, PKNOX1, PML, POGZ, POLR2A, POLR2B, POLR2L, POU2F1, POU2F2, POU6F1, PPARA, PPARGC1B, PRCC, PRDM1, PRDM2, PRKCB, PRKCD, PRKD2, PRMT2, PRNP, PSMA6, PTCH1, PTTG1IP, PUS1, RARA, RARG, RAX2, RBPJ, RCOR1, RCOR2, REL, RELB, RELT, RERE, REST, RFX1, RFX3, RIPK1, RIPK2, RNF4, RORC, RPS27A, RPS3, RPS3A, RPS6KA1, RPS6KA5, RREB1, RUNX3, RUVBL2, RXRA, RXRB, SCARF1, SCML1, SF1, SFRP5, SIAH1, SIGIRR, SIK1, SIN3A, SIRT6, SIX2, SIX5, SKOR1, SLC2A4RG, SMAD3, SMAD6, SMAD7, SMARCA4, SMARCB1, SNAI1, SNAI3, SNAPC2, SNAPC5, SOX10, SOX11, SOX12, SOX13, SOX21, SOX4, SOX6, SP100, SP3, SPEN, SPI1, SRCAP, SREBF1, SREBF2, SRF, STAT3, STAT5A, STAT5B, STING1, STK4, SUB1, SUPT4H1, TACC3, TADA2B, TAF10, TAF1B, TAF6L, TAF9B, TAL1, TBK1, TBL1X, TBPL1, TBX1, TBX19, TCEA1, TCF20, TCF24, TCF25, TCF3, TCF7L2, TCFL5, TEF, TFAP2A, TFAP4, TFB1M, TFCP2L1, TFEB, TFEC, TGFB1, TGIF1, TGIF2, THBS1, THRB, TNFAIP3, TNFRSF11A, TNFRSF4, TNIP2, TONSL, TRAF1, TRAF2, TRAF3, TRAF5, TRIB1, TRIB2, TRIM22, TRIM25, TRIM27, TRIM31, TRIM38, TRIM62, TRIM8, TRPS1, TSC22D2, TSC22D4, TSHZ1, TUT4, UBB, UBC, UBE2I, UBE2V1, UBR5, UBTF, UFL1, UNCX, URI1, VAV1, VDR, VEGFA, VEZF1, WFS1, WNT1, XBP1, XPO1, YBX1, YEATS4, YWHAZ, YY1, ZBED6, ZBTB1, ZBTB16, ZBTB35, ZBTB48, ZC3H12A, ZEB2, ZFAT, ZFHX3, ZFP36L1, ZFP36L2, ZFPM1, ZGPAT, ZHX2, ZIC2, ZKSCAN2, ZMYND8, ZNF207, ZNF213, ZNF217, ZNF219, ZNF225, ZNF263, ZNF268, ZNF274, ZNF292, ZNF311, ZNF367, ZNF384, ZNF394, ZNF398, ZNF429, ZNF445, ZNF467, ZNF496, ZNF518B, ZNF521, ZNF577, ZNF628, ZNF668, ZNF696, ZNF789, ZRANB2, ZSCAN10, ZSCAN20, ZXDC

Column: 12864_2016_3077_MOESM2_ESM.xlsx-Sheet_S5-Unnamed_19
Genes (909): AATF, ABT1, ADAM8, ADD1, ADNP, ADNP2, AEBP1, AFF1, AFF4, AGT, AHRR, AKNA, AKT1, ALX3, ALX4, AMH, ANHX, ANKRD30B, APBB1, APEX1, AR, ARHGEF2, ARID3A, ARID5A, ARNT2, ARRB1, ARRB2, ARX, ASCL1, ASCL2, ASH1L, ASPSCR1, ATF1, ATF3, ATF4, ATF6, ATF6B, ATF7IP, ATOH8, BACH2, BARHL1, BARHL2, BARX1, BATF3, BAZ1B, BAZ2A, BBS2, BCL11B, BCL3, BCL6, BCLAF1, BCOR, BEX1, BHLHA9, BHLHE40, BMAL1, BMP7, BMPR1A, BNC2, BPTF, BRD3, BRD7, BRF2, BTAF1, BTG2, BUD31, CAMK1G, CAMK2A, CASZ1, CAVIN1, CBFA2T3, CBFB, CBL, CC2D1B, CCND1, CCND2, CCND3, CD19, CD34, CD40, CDCA4, CDCA7, CDCA7L, CDK3, CDK5, CDK9, CDX1, CDX2, CDYL, CEBPA, CEBPB, CEBPD, CEBPE, CEBPG, CERS2, CERS4, CERS5, CFAP20, CFLAR, CHD4, CHP1, CIITA, CIRSR, CITED2, CITED4, CLOCK, CMIP, CMKLR1, CNBP, CNOT7, CNOT8, CREB3L1, CREB3L2, CREB3L4, CREB5, CREBBP, CREBRF, CREM, CRTC3, CRY1, CSF3, CSNK2A2, CSRNP1, CTBP1, CTCF, CTDP1, CTNNB1, CUX1, CUX2, CYTL1, DAB2IP, DACT2, DAP, DBP, DBX1, DDX3X, DEAF1, DGKQ, DHX9, DIDO1, DLX2, DLX4, DLX6, DMAP1, DMBX1, DMRT2, DMRT3, DMRTA2, DMRTB1, DMTF1, DPF1, DRGX, DYNC2I1, DYRK2, E2F1, E2F2, EBF1, EBF2, EBF3, EBF4, EEF1A1, EEF1AKMT3, EGR1, EGR3, EGR4, ELF1, ELF2, ELF3, ELF4, ELK3, ELK4, EMX1, EMX2, EN1, EN2, ENO1, EOMES, EP300, EPAS1, ESRRA, ESRRB, ETS2, ETV1, ETV2, ETV3L, ETV4, ETV5, ETV6, ETV7, EVX2, EZH2, FHL2, FLNA, FOS, FOSB, FOSL2, FOXA1, FOXA2, FOXB1, FOXC1, FOXC2, FOXD1, FOXD2, FOXD3, FOXE3, FOXF1, FOXF2, FOXG1, FOXJ1, FOXJ2, FOXJ3, FOXK1, FOXK2, FOXL1, FOXL2, FOXN1, FOXN2, FOXN4, FOXO1, FOXO3, FOXO4, FOXO6, FOXP1, FOXP3, FOXP4, FOXQ1, FOXS1, FZD1, FZD2, GABPB1, GAS6, GAS7, GATA2, GATA3, GATA4, GATA5, GATA6, GATAD2A, GBX1, GCFC2, GFI1, GFI1B, GLI1, GLI2, GLI3, GLI4, GLIS2, GREM1, GRHL1, GRHL3, GSC, GSX1, GTF2H1, GTF2H5, GTF2I, GTF2IRD1, GTF3A, GTF3C1, HAND1, HAND2, HCFC1, HDAC11, HDAC4, HDAC5, HDAC7, HES1, HES2, HES3, HES4, HES5, HES6, HESX1, HEY2, HHEX, HIC1, HIF3A, HIPK2, HIVEP1, HIVEP2, HIVEP3, HLF, HLX, HMG20A, HMGA1, HMGA2, HMGB1, HMOX1, HMX1, HNF1B, HNF4A, HNRNPD, HOXA1, HOXA10, HOXA2, HOXA3, HOXA4, HOXA9, HOXB1, HOXB13, HOXB4, HOXB7, HOXC4, HOXC9, HOXD1, HOXD10, HOXD4, HOXD9, HR, HRAS, HSF1, HTT, ICAM1, ID1, ID2, ID3, IGHMBP2, IKBKB, IKZF4, IL10, IL16, INSM1, IRAK1, IRAK2, IRAK3, IRF1, IRF2, IRF4, IRF5, IRF7, IRF8, IRF9, IRX1, IRX2, IRX3, IRX4, IRX5, IRX6, ISL1, ISL2, IVNS1ABP, IWS1, JDP2, JUN, JUNB, JUND, KAT2B, KAT5, KAT6A, KAT6B, KAT7, KCTD1, KCTD15, KDM5B, KIF7, KIRREL1, KLF10, KLF11, KLF13, KLF14, KLF15, KLF16, KLF17, KLF2, KLF3, KLF4, KLF6, KLF7, KLF9, L3MBTL1, LBX1, LBX2, LCOR, LDB1, LEF1, LHX1, LHX2, LHX3, LHX4, LHX5, LHX6, LHX9, LITAF, LMO4, LMX1A, LMX1B, LRP8, LTF, LZTFL1, LZTR1, LZTS1, MACROH2A1, MAD2L2, MAF, MAFA, MAFB, MAFF, MAFG, MAFK, MALT1, MAMSTR, MAP3K10, MAPK11, MAPK3, MAPK7, MAPK8, MAPK9, MAVS, MAX, MAZ, MBTPS1, MCM8, MECOM, MECP2, MED17, MED24, MED25, MED27, MEF2C, MEF2D, MEIS1, MEIS2, MEIS3, MEOX1, MESP1, MIXL1, MLXIPL, MMP14, MNT, MNX1, MORF4L1, MRPL36, MRTFB, MSC, MSL3, MSX1, MSX2, MTA1, MTA3, MTF1, MXI1, MYB, MYBBP1A, MYC, MYCN, MYOD1, MYOG, MYPOP, MYT1, MYT1L, MZF1, NAA15, NAB1, NAB2, NACC2, NCOA1, NCOA6, NEUROD2, NEUROG1, NEUROG3, NF1, NFAM1, NFAT5, NFATC1, NFATC2, NFATC3, NFATC4, NFE2, NFE2L1, NFE2L3, NFIA, NFIB, NFIC, NFIL3, NFIX, NFKB2, NFKBIA, NFKBID, NFKBIZ, NFX1, NFYC, NKX1-1, NKX2-2, NKX2-4, NKX2-5, NKX2-6, NKX3-1, NKX3-2, NKX6-2, NKX6-3, NLRC5, NOBOX, NOC2L, NOCT, NOD1, NOD2, NOTCH1, NPAS1, NPAS2, NPAS4, NPM1, NR1D1, NR1H2, NR1I2, NR1I3, NR2C1, NR2C2, NR2F1, NR2F6, NR4A2, NR4A3, NR5A1, NR5A2, NR6A1, NRF1, NTHL1, NTRK1, OCA2, OLIG2, OLIG3, ONECUT1, ONECUT2, ONECUT3, OPTN, ORAI1, OSR1, OTP, OTULIN, OTX2, OVOL2, OVOL3, PARP1, PARP10, PATZ1, PAX2, PAX3, PAX5, PAX7, PAX8, PBX3, PBX4, PCBD1, PCNA, PDCD11, PDGFC, PDX1, PELP1, PER1, PER2, PFDN4, PHB1, PHC2, PHF20, PHOX2A, PIAS1, PIM1, PITX1, PITX2, PKNOX1, PKNOX2, PLAGL2, PMF1, POGZ, POLR1G, POLR2A, POLR2C, POLR2D, POLR2E, POLR2H, POU2F2, POU2F3, POU3F1, POU3F2, POU3F3, POU4F1, POU4F3, POU5F1, PPARA, PPARD, PPARGC1B, PPP1R13L, PRCC, PRDM1, PRDM16, PRDM2, PRDM4, PRKAA1, PRKCA, PRKCB, PRKCD, PRKCE, PRKCH, PRKCZ, PRKD1, PRKD2, PRMT2, PRNP, PROP1, PRRX1, PRRX2, PSMA7, PSMD9, PTCH1, PTGIS, PTTG1IP, PUF60, PUS1, RAF1, RARA, RARG, RASSF1, RB1, RBBP8, RBCK1, RBFOX2, RCAN1, RCOR1, RCOR2, RELA, RELB, RELT, RERE, REST, RFX1, RFX8, RGCC, RIPK1, RIPK4, RNF31, RNF4, RORA, RORC, RPS6KA1, RPS6KA4, RPTOR, RREB1, RUNX1, RUNX3, RXRA, SALL1, SALL3, SALL4, SATB2, SCAND1, SCARF1, SCMH1, SCML1, SCRT1, SDCBP, SEBOX, SETD6, SF1, SFRP5, SGK1, SHH, SIAH1, SIK1, SIM1, SIM2, SIN3A, SIRT1, SIRT6, SIVA1, SIX1, SIX2, SIX3, SIX4, SIX5, SKI, SKOR1, SLC2A4RG, SMAD2, SMAD3, SMAD4, SMAD5, SMAD6, SMAD7, SMAD9, SMARCD3, SNAI1, SNAI2, SNAI3, SNAPC1, SNAPC5, SNF8, SOHLH2, SOST, SOX1, SOX11, SOX12, SOX13, SOX14, SOX15, SOX2, SOX21, SOX3, SOX6, SOX8, SOX9, SP100, SP2, SP3, SP5, SP6, SPDEF, SPEN, SPHK1, SPIB, SPOP, SRCAP, SREBF1, SREBF2, SRF, STAT1, STAT3, STAT5B, STAT6, STON1, SUB1, SUPT3H, SUPT4H1, SUPT6H, TAB1, TACC1, TADA2B, TAF1B, TAF1C, TAF2, TAF4, TAF5L, TAF6L, TARDBP, TBK1, TBX1, TBX15, TBX18, TBX2, TBX20, TBX3, TBX4, TBX5, TBX6, TCEA2, TCF15, TCF19, TCF20, TCF21, TCF23, TCF25, TCF3, TCF7, TCF7L1, TCF7L2, TCFL5, TEAD1, TEAD2, TEAD3, TEAD4, TEF, TFAP2A, TFAP2B, TFAP2C, TFAP2E, TFAP4, TFCP2L1, TFDP1, TFDP2, TFDP3, TFE3, TFEB, TGFBR3, TGIF2, TICAM1, TLE1, TLE4, TLR9, TLX1, TLX3, TNF, TNFAIP3, TNFRSF10A, TNFRSF11A, TNFRSF4, TNIP2, TONSL, TP53, TP63, TP73, TRAF1, TRAF2, TRAF3, TRAF5, TRERF1, TRIB1, TRIB2, TRIM14, TRIM25, TRIM27, TRIM32, TRIM38, TRIM62, TRIM8, TRRAP, TSC22D1, TSC22D2, TSC22D3, TSC22D4, TSHZ1, TSHZ3, TUT4, TWIST1, TWIST2, TXN, UBC, UBE2I, UBE2V1, UBP1, UBTF, UNCX, URI1, USF2, USP7, UTF1, VAX2, VDR, VEGFA, VENTX, VEZF1, VSX1, VSX2, WDR11, WFS1, WNT10B, WNT3A, WNT5A, WWOX, WWTR1, XBP1, XPO1, YAP1, YBX1, YWHAZ, YY1, ZBTB16, ZBTB17, ZBTB20, ZBTB25, ZBTB38, ZBTB48, ZC3H12A, ZEB2, ZFAT, ZFHX3, ZFP36L1, ZFP36L2, ZFP37, ZFP42, ZFP82, ZFPM1, ZHX2, ZIC1, ZIC2, ZIC3, ZKSCAN3, ZMYM2, ZNF133, ZNF135, ZNF148, ZNF205, ZNF217, ZNF225, ZNF23, ZNF232, ZNF24, ZNF267, ZNF274, ZNF280B, ZNF292, ZNF311, ZNF320, ZNF354B, ZNF354C, ZNF367, ZNF384, ZNF394, ZNF398, ZNF423, ZNF429, ZNF436, ZNF438, ZNF446, ZNF467, ZNF488, ZNF496, ZNF518B, ZNF605, ZNF622, ZNF623, ZNF665, ZNF668, ZNF696, ZNF7, ZNF750, ZNF782, ZNF816, ZNF83, ZSCAN2, ZSCAN20, ZSCAN22, ZXDC

Column: 12864_2016_3077_MOESM2_ESM.xlsx-Sheet_S5-Unnamed_20
Genes (669): AATF, ABT1, ADAM8, ADNP, ADNP2, AEBP1, AFF4, AHRR, AKNA, AKT1, ALX4, AMH, APBB1, APEX1, ARHGEF2, ARID3A, ARID5A, ARID5B, ARX, ASH1L, ASPSCR1, ATF1, ATF3, ATF4, ATF6, ATF6B, ATF7IP, ATG7, ATOH8, BACH1, BARHL1, BARHL2, BARX1, BATF3, BAZ2A, BCL10, BCL11B, BCL3, BCL6, BCLAF1, BCOR, BHLHE40, BHLHE41, BMP7, BMPR1A, BNC2, BPTF, BRD3, BRD7, BRF2, BTAF1, CASZ1, CBFB, CBL, CBX5, CC2D1B, CCND1, CCND2, CD19, CD34, CDCA4, CDCA7L, CDK5, CDK7, CDK9, CDYL, CEBPA, CEBPB, CEBPD, CEBPG, CERS2, CERS4, CFLAR, CHD4, CIRSR, CITED2, CITED4, CLOCK, CLU, CMIP, CNBP, CNOT7, CNOT8, CREB3, CREB3L1, CREB3L4, CREBBP, CREBRF, CREM, CRTC3, CSNK2A2, CTBP1, CTDP1, CTNNB1, CUX1, CYTL1, DAB2IP, DAP, DBP, DBX1, DDX3X, DEAF1, DGKQ, DHX9, DLX2, DLX4, DMAP1, DMBX1, DMRT2, DMRT3, DMRTA2, DMRTB1, DMTF1, DOT1L, DPF1, DYNC2I1, DYRK2, E2F1, E2F5, EBF1, EBF2, EBF3, EGR1, EGR3, ELF1, ELF2, ELF4, ELK3, ELK4, ELOA, EMX1, EMX2, EN1, EN2, ENO1, EOMES, EP300, EPAS1, ERG, ESRRA, ETHE1, ETV3L, ETV4, ETV5, ETV6, EVX2, FLNA, FOS, FOSB, FOSL2, FOXB2, FOXC1, FOXC2, FOXD1, FOXD2, FOXD3, FOXE1, FOXF1, FOXF2, FOXG1, FOXJ1, FOXJ2, FOXJ3, FOXK1, FOXK2, FOXL1, FOXL2, FOXM1, FOXN2, FOXO1, FOXO3, FOXO4, FOXO6, FOXP1, FOXP4, FOXQ1, FZD2, GABPB1, GAS6, GAS7, GATA2, GATA3, GATA6, GBX2, GFI1B, GLI1, GLI2, GLI3, GLI4, GLIS2, GPBP1L1, GRHL3, GTF2A1, GTF2H5, GTF2I, GTF2IRD1, GTF2IRD2, GTF3A, GTF3C1, HAND2, HCFC1, HDAC11, HDAC7, HES1, HES2, HES3, HES4, HES5, HES6, HESX1, HEY1, HEY2, HHEX, HIC1, HIF3A, HIPK2, HIVEP1, HIVEP2, HLF, HMGA1, HMGA2, HMGB2, HMOX1, HMX1, HNRNPD, HNRNPK, HOXA10, HOXA2, HOXA3, HOXA4, HOXB1, HOXB4, HOXB7, HOXB9, HOXC11, HOXC4, HOXC9, HOXD1, HOXD10, HOXD4, HOXD9, HR, HRAS, HSF1, HTT, ID1, ID2, ID3, IKBKB, IL6, IRAK2, IRF1, IRF7, IRF9, IRX1, IRX2, IRX3, IRX5, ISL2, IVNS1ABP, IWS1, JUN, JUNB, JUND, KAT2B, KAT5, KAT6A, KAT6B, KCTD1, KCTD15, KDM5B, KIF7, KLF10, KLF11, KLF13, KLF14, KLF15, KLF16, KLF2, KLF3, KLF4, KLF5, KLF6, KLF7, KLF9, LBX1, LCOR, LDB1, LEF1, LHX1, LHX2, LHX3, LHX4, LITAF, LMO4, LMX1B, LRP8, LZTR1, LZTS1, MAD2L2, MAF, MAFA, MAFF, MAFG, MAFK, MAPK11, MAPK7, MAPK8, MAPK9, MAPKAPK3, MAZ, MECOM, MECP2, MED6, MEF2C, MEF2D, MEIS1, MEIS2, MLX, MMP14, MNT, MNX1, MORF4L1, MRPL36, MRTFB, MSL3, MSX1, MSX2, MTA1, MTA3, MTDH, MXI1, MYBBP1A, MYC, MYOD1, MYT1L, MZF1, NAA15, NAB1, NAB2, NACC2, NCOA1, NCOA6, NFAT5, NFATC1, NFATC2, NFATC3, NFATC4, NFIA, NFIB, NFIC, NFIL3, NFIX, NFKB2, NFKBIA, NFKBID, NFKBIE, NFKBIZ, NFX1, NKX2-1, NKX2-2, NKX3-1, NKX3-2, NKX6-2, NKX6-3, NLK, NLRC5, NOC2L, NOCT, NOD1, NOD2, NOTCH1, NPAS1, NPAS2, NPM1, NR1D1, NR1H2, NR2C1, NR2F1, NR2F6, NR3C1, NR4A1, NR4A2, NR4A3, NR5A1, NR5A2, NR6A1, NRF1, NTHL1, NTRK1, OCA2, ONECUT1, ONECUT2, ONECUT3, ORAI1, OSR1, OVOL2, PAX2, PAX3, PAX5, PAX7, PAX8, PBX3, PELP1, PER1, PER2, PHC2, PHF1, PHF20, PHOX2A, PHTF2, PIAS1, PIM1, PKNOX1, PKNOX2, POGZ, POLR1G, POLR2E, POLR2H, POU2F2, POU3F2, POU3F3, POU4F1, POU6F1, PPARA, PPARD, PPID, PPP1R13L, PRCC, PRDM1, PRDM16, PRDM4, PRKCA, PRKCB, PRKCD, PRKD2, PRMT2, PRRX2, PTCH1, PTGIS, PTHLH, PUF60, PUS1, RAB23, RARA, RARG, RASSF1, RBBP8, RBCK1, RCAN1, RCOR1, RCOR2, RELB, RELT, RERE, REST, RFX1, RFX8, RFXAP, RIPK1, RIPK4, RNF4, RORA, RPS6KA1, RPS6KA4, RREB1, RUNX3, RXRA, SALL1, SALL3, SATB2, SCAND1, SCARF1, SCMH1, SCRT1, SCRT2, SDCBP, SETD6, SF1, SGK1, SIAH1, SIGIRR, SIK1, SIM1, SIN3A, SIRT1, SIRT2, SIX1, SIX2, SIX3, SIX4, SIX5, SKI, SKOR1, SLC2A4RG, SMAD3, SMAD6, SMAD7, SMAD9, SMARCB1, SNAI1, SNAI3, SOST, SOX12, SOX2, SOX4, SOX8, SOX9, SP100, SP2, SP3, SP5, SP8, SP9, SPDEF, SPEN, SPHK1, SRCAP, SREBF1, SREBF2, SRF, STAT4, STAT6, SUB1, SUPT3H, SUPT4H1, TACC1, TADA2B, TAF1D, TAF2, TAF4, TAF5L, TARDBP, TBK1, TBX1, TBX15, TBX18, TBX2, TBX20, TBX3, TBX4, TBX5, TBX6, TCEA2, TCF20, TCF23, TCF25, TCF3, TCF4, TCF7L1, TCF7L2, TEAD1, TEAD2, TEAD3, TEAD4, TEF, TFAP2A, TFAP2C, TFAP2E, TFAP4, TFCP2, TFDP2, TFE3, TFEB, TGFBR3, TGIF1, THRB, TICAM1, TLE4, TLR9, TLX3, TNFAIP3, TNFRSF11A, TNFRSF4, TONSL, TP73, TRAF1, TRAF2, TRAF3, TRAF5, TRERF1, TRIB1, TRIM25, TRIM28, TRIM32, TRIM38, TRIM62, TRIM8, TSC22D1, TSC22D2, TSC22D3, TSC22D4, TSHZ1, TSHZ3, TTC8, TWIST2, UBC, UBE2I, UBTF, UNCX, URI1, USF2, UTF1, VAX2, VEGFA, VENTX, VEZF1, VSX2, WDR11, WNT10B, WNT3A, WNT5A, WWP2, WWTR1, XBP1, XPO1, YAP1, YEATS4, YWHAZ, YY1, ZBTB17, ZBTB38, ZBTB48, ZC3H12A, ZEB2, ZFHX3, ZFP36L1, ZFP36L2, ZFP82, ZFPM1, ZFPM2, ZHX2, ZIC1, ZIC2, ZIC5, ZKSCAN2, ZKSCAN5, ZMYM2, ZNF135, ZNF217, ZNF225, ZNF263, ZNF267, ZNF274, ZNF292, ZNF367, ZNF384, ZNF398, ZNF410, ZNF423, ZNF436, ZNF438, ZNF446, ZNF467, ZNF496, ZNF518B, ZNF623, ZNF628, ZNF665, ZNF668, ZNF696, ZNF699, ZNF7, ZNF711, ZNF780B, ZNF816, ZNF836, ZSCAN22, ZXDC
